Paper: PMC6625143
Source: Rummagene, which extracts columns of genes from supplementary tables. Genes are given as human symbols even where the study used another organism, and not in the table's order.

Column: MGG3-7-e00743-s001.docx-0-Gene; MGG3-7-e00743-s002.docx-0-Gene
Caption: at the computed scores from three different prediction tools: PolyPhen‐2, SIFT, and MutationTaster (Table **S1**)  Click here for additional data file
Genes (19): GPAA1, PGAP1, PGAP2, PGAP3, PIGA, PIGC, PIGG, PIGH, PIGL, PIGM, PIGN, PIGO, PIGP, PIGQ, PIGS, PIGT, PIGV, PIGW, PIGY

Column: MGG3-7-e00743-s003.docx-0-Gene
Caption: (NM_017837.3:c.1369C > T, p.(Leu457Phe)) where one individual out of 54 is a carrier (Table **S3**)  Click here for additional data file
Genes (17): GPAA1, PGAP1, PGAP2, PGAP3, PIGA, PIGC, PIGG, PIGH, PIGL, PIGN, PIGO, PIGP, PIGQ, PIGS, PIGT, PIGV, PIGW
